Source: Rummagene, which extracts columns of genes from supplementary tables. Genes are given as human symbols even where the study used another organism, and not in the table's order.

Genes (9): FAU, HTR1E, RPS23, RPS24, RPS25, RPS26, RPS27, RPS28, RPS29
Column: sensors-22-05295.nxml--Unnamed_7; sensors-22-05295.nxml--Unnamed_6
Caption: the three main states to be detected recording by recording are then summarized in **Table 2**  Sleep quality indexes detected by the proposed algorithm for each recording of the two datasetsSubj.S23S24S25S26S27S28S29S30S31S32S33

Paper: PMC9323867
